Paper: PMC10664120
Source: Rummagene, which extracts columns of genes from supplementary tables. Genes are given as human symbols even where the study used another organism, and not in the table's order.

Column: NRR-19-729.nxml--Gene_symbol
Caption: **Table 1**  Autophagy-related gene mutations causing neuro-disorders in developmentATG5WDR45 (WIPI4)WDR45b (WIPI3)EPG5TECPR2SPG15 (KIAA1840)SNX14TBCKPTENNF1Fmr1TSC1/2 complex
Genes (7): NF1, ATG5, EPG5, PTEN, TBCK, TECPR2, SNX14
